Paper: PMC4108374
Source: Rummagene, which extracts columns of genes from supplementary tables. Genes are given as human symbols even where the study used another organism, and not in the table's order.

Column: pone.0102119.s016.txt--G
Caption: satisfied the stated Boolean implication in the GBM and OV data sets, respectively (Tables S5–**S6**)  Genes that are found by looking at both deletions and methylation in the TCGA OV data set. (TXT)  Click here for additional data file
Genes (222): SP100, PTPRCAP, ARID1A, CNOT8, ZNF7, RIOK2, KLHL21, TSPAN31, HOXC4, ATP5MG, PCDH9, FARP1, PAX8, FXYD1, ASPHD1, TANK, MYL9, EPHX3, ZSCAN12, IGF2BP3, ZMYM5, FEM1C, DHCR7, IQSEC1, NEBL, ZNF23, KCTD14, MBIP, TPM4, MED27, MST1R, VNN2, CAV1, PI3, PEX5, LPAR1, GIPC1, CASP8AP2, SMAGP, NOX4, LRP3, LAMB2, HOXA2, HAL, DNALI1, SAXO6, SUPT3H, MTARC1, POLR2D, SKI, ADCY3, BLVRA, IMPACT, FRZB, SAV1, XRCC1, SRM, RORA, CALML5, BMP4, PXDN, ROGDI, GRPEL1, SAP18, TIAM1, F3, IRAK3, ARHGEF7, TPD52, SVIL, FGFR2, PGM1, SLC75A1, ABHD2, BRD7, PKP4, MAT2B, STK24, CLDN16, CCND2, EVPL, BAK1, OAS2, TNFRSF1B, UBE3C, RNF170, QRSL1, PADI3, ZNF140, CSRNP2, NLRX1, METRN, GLRX3, SPDEF, CDC42BPA, IRAG2, PON3, NFYB, CHD8, MEST, DAPK3, ICAM4, RDH5, TRDMT1, ARL4A, PSMA1, GSTM2, ZDHHC4, LTC4S, NABP2, RHOD, NENF, SNCG, POU2AF1, SUMO3, NET1, CHRNB1, CTSL, MMRN2, SFXN3, FERMT1, COX7C, MGMT, CSNK1D, TBCD, TNS1, AQP5, CAMLG, DEPP1, HOXA7, PLAU, FXYD3, FHIT, ALDH3B1, MTREX, FBXO2, TMOD3, P2RY2, DHX35, SOCS1, DCTN4, DUSP1, PDCD5, CHFR, FAAH, RPP25, DNAJB9, RNF43, MRPS33, B3GNT3, ATF7IP, SOX18, TFCP2, ODF2, B4GALT6, LRRC32, CA9, ME1, FRK, ALPK3, PTN, PLCG1, PSCA, INHBE, CLIP3, SH2D3A, RMND1, TRAM1, SACM1L, LEFTY2, ACSS3, SFRP1, FOXJ1, TMEM51, CDK17, GSTP1, GNAZ, CBLC, CSNK2A2, CCNJ, TXN2, PEX6, DZIP1, ADAMTSL3, MCF2L, SH3BP2, NEK9, LDHC, ARAP1, NDRG2, TMEM140, GNG12, ZNF750, SLC9A2, CDCP1, BTN3A2, CLEC11A, FES, FADS1, CBR1, NCAPD3, P3H2, FLOT2, CYBRD1, TPM2, TRIM38, FAXDC2, CCNT2, FBXL4, ALPG, EFS, DHRS12, CHAF1B, DNASE2, RNFT2, HMGA1, KHNYN, CTBP1, RWDD2B, SOX11, RPL14, SNN

Column: pone.0102119.s013.txt--Gene_Symbol
Caption: Genes that have Boolean implications between methylation and gene expression in the TCGA GBM data set. (TXT)  Click here for additional data file
Genes (302): SLC2A4RG, AKAP6, NCAPG, LGALS3, AEBP1, DMPK, VWA1, CYB561, FLNB, RCN3, GNAO1, RPL39L, ADAM12, MYD88, GYPC, CACNB2, NQO1, STEAP3, TRIP4, CCDC181, GGPS1, KCTD14, IL21R, CCPG1, OSBPL1A, DR1, RBKS, ACSS3, ENOSF1, TGFA, COL5A2, USH1C, LOX, ARF3, TEK, TMEM140, SLC2A10, GNAS, KCNE5, FKBP9, TRIM36, LPXN, POPDC3, FBN2, DLG2, IFFO1, GAL, CLGN, BASP1, CD58, CALCRL, GSTM1, PAK5, EMP3, IDH3A, FYCO1, SIRPA, LTC4S, GABRA2, HFE, ADIRF, DUSP5, ZMYND10, ECHDC3, ERBB2, PRODH, RARRES2, RGS4, SERPING1, RPE65, GPR153, ITGA3, SLC22A5, NMI, COL14A1, TPPP3, HTATIP2, SLC35D2, CHI3L1, CYB5R1, MSTN, THBS1, PDE10A, FAM50B, KIAA0513, DHX58, TTC12, REEP1, CHODL, PIPOX, HAUS6, NEFL, CHAF1B, COL6A2, MT1E, GYG2, MFAP4, MYT1, RND2, PODXL2, SOX10, GCFC2, GNAI1, JHY, DLX5, POU4F1, BST2, TPBG, MAB21L2, PPP2R3A, NKX2-5, AMT, HEY2, NNAT, LOXL1, ACTL6B, GNA14, BCAT1, ALDOC, KCNMB1, AMPH, ZNF536, CNMD, SKI, DOCK3, SFRP4, TUSC3, TAX1BP3, NDRG3, HOXC10, ST8SIA5, SFN, SLC25A20, MIEF1, ISYNA1, GALR1, ZNF385D, SWAP70, ZNF135, LDHA, ANXA2, GNAL, EP300, RIBC2, DGKI, GPD1, NDUFB7, RWDD2B, WWTR1, PRPH, SLC27A6, USPL1, FBLN5, LRP6, AMIGO2, ST3GAL4, OSMR, EOGT, HOXA1, TNFRSF1A, LPAR1, FMOD, DIRAS3, TRIB2, RPL14, SPRY1, ANGPTL2, LRRFIP1, LRRC61, CYTL1, INA, CTIF, DAAM2, MEOX2, PCSK2, LTBP1, ALDH7A1, LMCD1, BCAN, RAB36, CYP4F3, REG1A, TRIM2, RBM26, OGG1, PDZRN4, GAL3ST1, TMEM51, CHL1, DDB2, ACSBG1, SPON2, TRIM38, NPPA, GABRB1, NAAA, TMBIM1, PARVA, CDC14B, GPR37L1, SLC35G2, FOXJ1, PDGFD, HSPB3, CDKN2A, PGAM2, SLCO3A1, SLC27A3, PCOLCE2, MGST2, CSRP1, APOL6, IL4R, FLNC, HOXB7, BCL11A, TTC23, BDKRB2, CASP4, PDPN, MLLT3, SHOX2, SNAP25, GLB1L2, LUC7L3, PTPN3, RANBP6, SFRP1, MASP1, MGMT, SPEN, LANCL2, EIF4B, IMPACT, EXO5, ZNF217, RAB32, KIT, ACAA2, MYL9, TFDP1, C1QL1, TFPI2, PLIN2, ADGRA2, GRB10, MYOT, SOCS2, TIPIN, KCNG1, TCIRG1, NHLH1, KLHL9, TFCP2, ACTR1A, KCNE4, SMPD3, COX16, THBS4, TRPC4, TNFRSF10B, IL2RA, MAB21L1, KLHL26, FAM13A, THNSL2, MARK4, IRAG2, CYP27A1, CAVIN1, CDH6, C21orf91, CDH13, ELOVL4, RANBP1, HS3ST1, CALHM2, EYA4, DCTD, F3, LAMA2, RARRES1, HOXB2, TNFRSF10C, RBP1, MDK, SPATA6, BANK1, SP100, RLBP1, KIAA0040, RASGRP2, TRO, EHHADH, GABBR2, FHIT, IL1RAPL1, ACSL1, AGFG2, EFS, LDB3, OS9

Column: pone.0102119.s015.txt--G
Caption: that satisfied the stated Boolean implication in the GBM and OV data sets, respectively (**Tables S5**)  Genes that are found by looking at both deletions and methylation in the TCGA GBM data set, excluding those found by methylation. (TXT)  Click here for additional data file
Genes (96): ZNF274, SLC12A7, MOB3B, DHRS3, MMP14, RRAS2, EZR, CREB3, HEBP1, BBS4, BIRC3, ELAVL2, ZNF671, IRF7, NDRG2, FAIM, MAP9, STAT6, EGF, MLF1, SLFN12, ITGB5, SEL1L3, CDH5, ENTPD3, EXTL3, CALB2, MLH3, SHB, GRK3, MICU2, CDH1, MRPL52, NQO2, PLAAT1, DIO2, MOXD1, CSPG4, ISG20, KDELR3, DUSP6, PXDN, TM4SF1, PCNX1, PLAGL1, NAXD, RIOX2, PLAAT4, TJP1, ELK3, MANSC1, PSEN1, EMP2, KCTD9, RAB31, P3H2, LTBR, FBP1, MTARC1, ZSCAN18, MFAP5, DLEC1, GPRC5A, STMN4, BLOC1S1, ITPR3, TTC38, CEMIP2, TRDMT1, CTSF, IL20RA, CD86, DGKZ, TTC3, CLEC4A, SLC25A1, IRX5, RAB27A, ETS2, LYST, IQGAP1, SLC67A1, EPHA2, DSC2, IRAK3, CLEC2B, FKBP11, PSMB10, USP18, FGF14, TPM1, EXOSC10, TM7SF2, CDCP1, CD44, RLN2

Column: pone.0102119.s012.txt--Gene
Caption: Genes that have Boolean implications between copy number alterations and gene expression in the TCGA OV data set. (TXT)  Click here for additional data file
Genes (1764): MOCS2, ELMO1, EXT1, CHAF1B, XPNPEP1, NUP42, EIF2B2, KMT2A, ZBTB43, PSMB5, MBOAT7, MIOS, MYO6, CUL4A, PPP2R5A, CNPY3, CXXC1, IL18, COQ7, MAP4K5, PIGG, MARK3, GSTM2, VPS4B, MZT2A, AQP3, GLB1L2, APLP2, TGIF1, SRPK2, THOC6, MTMR3, MLLT3, CIB1, SLX1A, TNFRSF21, ACAA1, OSBPL1A, PDCD11, UBAP2, MPDZ, UQCRFS1, BZW2, MAP3K7, GNPTAB, CTR9, CDC42BPB, OPN3, ECHDC3, RALB, NR2C1, UBFD1, NUP43, SDF4, FANCI, MAN2A2, POT1, MBNL2, ZNF22, KDM1A, IL6ST, FBXO3, NUP98, TRAP1, COL6A2, FOXM1, NAA38, IPO5, MAN2B2, SNAPC3, SULT1A1, PTK7, NAXD, TRAF4, PIBF1, GATAD1, PASK, P4HA1, UNC5B, SRRM2, APTX, ACTN1, CAPRIN1, MELK, SULT1A4, PPP2R5C, FLNB, FKBP3, ABI1, BCAR3, SLC75A1, PLCB1, PLAG1, IFT38, CAND1, QTGAL, GFOD1, TMED9, LARP4, MTREX, ZDHHC4, ENOSF1, ARIH2, CISD1, GTPBP2, MPHOSPH9, MRPL46, EEF1E1, DNAJC8, RNF43, MRPL39, VWA1, EXOSC7, CLMN, HIRA, TIMELESS, LMBRD1, ETFA, HYOU1, PTP4A2, CSNK1D, TMED7, PCBD1, NOL9, CRBN, RNFT1, TTC3, AHDC1, SNX1, ZMYM1, NME4, TDP1, MAP2K5, FRK, BAD, UGGT1, NPLOC4, USP1, DUSP22, ADAM19, DNAJA1, KHDRBS1, ACADM, LTA4H, LSM5, SETD2, MLXIP, EMC1, DDX24, THYN1, UGCG, TUBD1, HIGD2A, YKT6, IQCK, ITGB3BP, PELO, ARF5, AKAP13, HNRNPA1, RPS6KA5, MAP4K1, CCNL2, RDH11, CRELD1, PDSS2, TBCCD1, PDE6D, MED7, COG7, RER1, ZFAND5, GLO1, TBC1D1, NDUFB8, ACY1, GALNT10, DEXI, ALDH4A1, BICD2, COX7C, WDR19, LAMB2, KATNA1, SRCAP, NIPAL3, NUP54, UQCRC2, NUDT4, NUP160, ZBTB24, ASF1A, WBP2, LIMK2, FKTN, RBM25, SERINC1, TRIP10, PMS2, NTHL1, ALG6, NARF, SLX1B, CDK4, CAMLG, ATXN7, OGDH, ARIH1, ALDH6A1, ETF1, APPL1, UBIAD1, CRY1, FARP1, HSPB2, ICA1, CTNND1, LRP5, TBC1D2, SUPT4H1, TRMT13, ESRRA, ANG, E2F6, NFX1, TRIAP1, ARL1, ANKMY2, SH3GLB2, EPM2AIP1, ASCC3, TTC17, AREG, SMCHD1, WAC, NOP14, SMAD3, ZFYVE26, ADAP1, GALT, GOT1, GPC1, LRP10, MTA1, KHNYN, VAMP3, LCMT2, MRPS18A, CSGALNACT2, PPWD1, BBS10, DEPDC1, SEC63, ATP5IF1, RNF14, LRRFIP1, CKAP4, HMBS, KIF22, STXBP1, ADARB1, CBR4, NDUFA3, GSTZ1, TREX1, PSMD13, OXSM, RRP15, GART, KIF13B, FEN1, H2AZ2, BYSL, NUCB1, ABL1, HSPA9, HAUS3, MKKS, PPM1D, RIOK2, DHRS4, TANC2, DHCR7, EXD2, IMPA2, CAPN5, SYNM, BRCA2, PNPO, MED6, DICER1, IPO7, GLOD4, DGCR2, UQCRC1, RBM26, MCM3AP, KTN1, TBPL1, COMT, SLC9D1, PPFIA1, GCLC, SETD4, MICU2, BCAT2, SQSTM1, NOMO1, VPS13A, USO1, PHF3, ZNF106, TMEM87A, EZR, COPS8, BAIAP2, CASP8AP2, ANKS1A, CC2D2B, DVL3, STOML1, TCOF1, BOLA2B, MPI, BAG2, ANXA11, CDKL3, MTMR6, MTG1, ESPL1, SNX6, PRDM2, HMGA1, DCPS, DUS4L, CASP6, P4HTM, PYCR3, VPS13D, MBOAT2, CNOT3, ATP2A2, CES2, MVP, ZNF304, TROAP, CHMP1B, CALML4, ELP4, R3HDM2, SON, MRPS7, SART3, ABCA5, MYCL, GET1, NAPG, FOXO3, SLBP, TMCO6, IFT81, NT5C2, SAP30L, TRIM8, PSEN1, RNFT2, RFK, ACAT1, BACE1, PKNOX1, OGDHL, ACAD8, TOB1, ZNF140, CEP76, SKP2, CDK17, MAPK9, DNAJB12, NFRKB, CTBP1, MSH3, DIMT1, BSPRY, TPMT, SGMS1, CEP83, PFKL, HSDL2, ATP5MC1, SLC4A7, ZMYM2, PPCDC, FNDC3A, FGFR2, TRIM52, NUP37, EML1, LARS1, ABHD5, KCNK5, PUS1, FANCG, GALNT1, PRKCZ, SDHB, CTNS, SINHCAF, PRKCD, CHIC2, ATXN3, NISCH, SRSF9, ITGB1BP1, EEA1, RALBP1, CHFR, SERHL2, PNMA1, IMPACT, SUMO3, COQ3, APEH, ABLIM1, TSFM, FIG4, DNM1, KDM3B, PRKAR1A, GSTT1, MTMR4, DUS1L, MYL5, PKP4, ZNF84, LHPP, TMEM106B, PBRM1, LIPG, NFE2L1, BLVRA, SPTLC2, ARHGEF3, APPL2, NMT1, YWHAQ, GOLPH3L, TSC2, TXLNA, LAMP1, GMPR, ACOX3, PCNT, POLR2D, CDK11A, ATG13, AP2S1, LZTFL1, WWC1, JMJD6, DFFA, HMG20A, SKI, RANBP1, YLPM1, SCAMP2, PPP1R3D, CCDC28B, PAK1IP1, THAP10, CCDC25, FRMD4B, LARP1, AASDHPPT, KLHDC3, UBE2N, ITGB4, PSME1, SPAG16, GATC, JMJD1C, PRKD2, CLCN3, CALM1, HEMK1, ACTR1A, PHKB, HELZ, SETD5, CBR1, HEATR3, NSD2, ZNF91, MGAT2, EIF4ENIF1, MCTP2, APPBP2, MGMT, DHX29, PPP2CB, RFC1, RAB26, PUM3, AARSD1, MLEC, PAXBP1, C1GALT1, CLDN6, NUP62, EXPH5, HSPA4, GPR107, UBE2J1, CAPN1, WDR1, WASL, PLOD1, DCTN4, PLXNB1, MFN1, KYAT3, NAA15, SPTAN1, RABGGTA, FNDC3B, ST7, KIF2C, FNTA, ESD, MAT2B, RAB17, NCAPD3, EIF3B, LIN7C, KLF10, SLC5A3, ODC1, PFKM, CMTM6, CTNNBIP1, FOXK2, ZNF180, NUP85, POFUT2, ZDHHC13, TNFAIP2, NLRX1, RALGPS1, JAG2, DDAH1, TTF1, DBN1, ABHD11, RALGAPA1, POLD2, COX15, PSMD12, CLPTM1, UGDH, H2AX, UBA7, EIF5, PARP4, NAPA, ERLIN1, RCN1, SH3BP4, PRMT1, CTBP2, ZNF23, RNF170, HGS, EXOC5, IRF9, GOLGA4, PML, HAUS6, ST6GALNAC4, CAPN7, LSM6, ICMT, ENTR1, LEPROTL1, TARBP2, HIRIP3, NHLRC2, PPP1R9A, PAFAH1B3, SRR, RAN, EIPR1, BTN3A3, FGF18, EIF4G1, LRPAP1, JUN, EIF3J, TFPT, H3-3B, EIF4B, ERP44, VIPAS39, ASCC1, GLUD1, ESYT1, PINK1, SCYL2, GBE1, KRAS, UNC13B, DENND2D, CLN3, SUCLG2, MAX, CLIP1, ARPP19, RNASE4, HMOX2, MTMR9, MPPE1, AHCYL1, PLEKHG6, ZBED5, RPS6KC1, TBC1D9B, CNIH1, BBS9, UQCR10, MED20, TXN, ABCE1, QDPR, GAS1, PON2, PRPSAP1, JADE2, DCTN5, TRAPPC4, RNF10, NFYB, SPSB1, ANO10, IQSEC1, HIGD1A, USP12, SCRN1, EIF3CL, FBXO21, TCEA2, CLSTN1, EXOC7, RMND1, CDCA4, GLRX3, CPT2, HBS1L, HOOK1, UBE2L3, ACTR6, SAR1A, BSCL2, PECR, KBTBD2, TAF4, TSPAN15, ALDH5A1, MAP3K9, DYNC2H1, LRRC42, PEX26, SMC2, LETMD1, FZD4, PAWR, EFHC1, LANCL1, CCDC47, NR2F2, TMX4, PCM1, LMO4, BIN1, MAP4, PDZD8, NCOA1, SHB, SRSF11, MYCBP2, TRIP6, KIF18A, SRGAP3, TK1, MGRN1, MYNN, EIF4EBP1, ARF3, DOP1A, IL4R, DYRK2, UBE4B, TMPO, IRGQ, RAP2A, CANX, ACO1, DRC11, SNUPN, VPS37B, PDE4A, BAG1, YES1, RNF130, B4GALT1, NKTR, ZFP36, GSN, OSBPL3, DEK, ASCC2, SNX24, RPS6KA1, BET1, DNAJC4, ARHGEF7, DCUN1D2, TFEB, ZNF202, ENGASE, ARF6, CSNK1A1, EMC6, UBN1, NPAT, BPHL, CPPED1, FLOT2, RDX, LRRC1, BCKDHB, ATG14, MED13L, SPATS2, SLC30A9, NAMPT, DCK, LRRC40, PDXK, AFG3L2, NFE2L3, MCOLN1, CYB5R4, DOLK, NSMF, WDR55, STK38, PGAP6, HDAC2, ELOA, TECPR2, UBXN4, CLPX, TIMM44, TUBB4B, TAF7, SAP18, RASAL1, CRNKL1, LYRM2, MRPS11, MRPS31, SPOCK2, TDG, KPNA6, C2CD2, SCRIB, NCOR2, TUSC2, NRBF2, PDP1, RIC8B, KRIT1, NUFIP1, AGGF1, PPP2R1B, TOPORS, INF2, NUDT15, UBL3, EVC, TBCD, EML2, LPP, BMPR1A, RXYLT1, PHIP, TRIB2, ALG9, TMED10, HMGCL, FRYL, DDX18, PI4KA, DMXL1, DNAJC16, TMF1, KIF2A, EIF3A, BCKDHA, IFT46, CCZ1, NTAQ1, PFKP, MRFAP1L1, HNRNPUL1, RAPGEF3, CDR2L, RBL2, PCK2, SRP72, MAD2L1BP, NAT9, RABGAP1, TIMM8B, RC3H2, SEC31B, SMARCD2, NIPBL, FBXO9, CNOT6, MPG, TMEM39B, FBXW4, NUDT3, SLC2A6, KLF11, DUSP7, ATRN, ROBO3, HEATR6, LPCAT4, FNBP4, HERC1, UBE2D2, RHCE, UTP20, CLINT1, CAMTA1, LSS, PYGL, ATG5, N4BP1, CDC50A, PIK3CD, SULT1A2, PTRH2, RCOR3, CHMP4A, RWDD2A, GLE1, WDR73, NUDT1, TSPAN31, DDX11, NPM3, ACP1, CDC20, PDE4D, ENSA, LRP8, DALRD3, MCM6, SEC23A, ZBTB5, CDK2AP2, DIDO1, REXO2, DLD, BLM, EXOSC10, PSMC5, UGGT2, SCARB2, MAN2C1, MMS19, ATP2B1, PREP, PNN, CHRNB1, KLC1, IFRD1, CASP9, ACOX1, NCS1, CTDSP2, AKAP1, SYNCRIP, PCYT2, MPHOSPH8, DET1, GRHPR, SOS2, IFT25, NPRL3, MRPS16, SSX2IP, ADO, ACACB, GALNT6, VAPB, TRIM37, AKT1, WAPL, SMUG1, PI3, SUPT6H, HIP1R, CHD8, TFCP2, RPS26, FRAT1, GALE, PLAGL2, MCM3, CENPF, SSNA1, RUVBL2, NEK3, TBP, CDR2, ANAPC5, TRAM2, HBEGF, PCBP2, LRRC41, SNX2, AKAP11, TNIP1, SETMAR, PSMG1, SEMA3B, TM2D1, R3HCC1, UBE2L6, PTPN2, ATG12, TMBIM4, PSMC3, IRF6, LPIN1, VCP, ARHGEF12, CDC23, RNF38, UROS, SMAD2, ORAI3, ZNF83, ENO1, USP36, RAB5B, MACROD1, ARHGAP19, POLG2, RSL1D1, LYPLA2, PAPOLA, BNIP2, FARS2, CD2AP, TIAL1, S100PBP, HSF2, INPP5A, EIF2S1, VCL, SPSB3, CYFIP2, CALCOCO2, CANT1, SRSF8, HTATIP2, SNX19, ITSN1, DHRS4L2, WIPI2, MICALL2, ATF1, CBX3, CORO2A, PUS3, HINFP, PTPN4, ACTL6A, DNM1L, TBC1D5, OXSR1, DNAAF5, PCID2, SFMBT1, THTPA, TRMT11, VDAC1, THAP1, TSEN34, LMF1, SMARCA5, ODF2, SHMT2, PALS1, POP5, NOMO3, SDHD, BRD8, PAN2, CAST, HEMK2, CSRNP2, POLR1C, CLTB, TMEM160, RBBP4, AGPAT2, GRSF1, DNAJB9, STYXL1, ADAM9, SENP6, ARL4A, KLHL7, LONP1, CLASP2, ZNF45, POLR3E, CHMP2B, CACNB3, EIF4G3, CHD9, SMAD6, MAD1L1, CSNK1G3, CEP290, METRN, AIMP2, VPS33B, POLR3B, ACVR1B, GMPR2, ADAM10, HGSNAT, ABHD14A, PAICS, PTPN11, PRPF31, VDAC3, EIF3C, TSPAN12, DBT, PANK3, THG1L, ZFYVE21, TMEM14A, SMARCC1, ANKRD12, CLK4, FAF2, TM9SF4, DENND4C, MCM9, RCOR1, IMP3, RYR1, PRUNE1, JRKL, MRPS2, CEP57, THUMPD1, MARCHF8, MACROH2A2, RNF44, FBXO46, SRSF5, CRYZL1, ERI2, SPATA7, FJX1, NOLC1, SQLE, ECT2, AQR, F3, PRPF19, NME1, TRA2A, CAPZA2, SAXO6, PPP4R3A, GLB1, ETFB, CRTC3, HDLBP, UBE2I, MTCH2, IQCE, WDR6, SIRT7, TRA2B, TRAF5, NFIB, EXOSC2, SPOP, MDN1, SRM, GPD1L, STK24, KRT18, CDK8, RNF19B, ST14, PTS, DDX10, KLHL22, PLEKHA1, UTP14C, ARHGAP5, CIZ1, ARL6IP5, ING1, PPP2R2A, CUL7, SNAP23, NAT10, TMEM14B, SLCO3A1, THAP4, ANGEL2, FBXL4, KCTD13, CD2BP2, RALA, BCL2L2, TMEM59, PSMD5, KIDINS220, SCNM1, MAP7, NECTIN2, MRPL58, ACYP1, EHHADH, UTP18, NGDN, INTS9, TAX1BP1, PNKP, SAP130, MED23, TSN, CHMP5, RB1CC1, BRAP, SEH1L, STT3A, SPAG9, IDH3A, OGA, GRAMD1B, UTP3, NAP1L1, OSBPL8, DMAC2, CIT, SEC16A, FADS3, RPS6KB1, POLR3K, DIS3, DCAF10, ARL2BP, MANEA, WBP4, SSH1, RCAN1, PRMT5, NADSYN1, SNX13, MGAT5, FDX1, KRR1, MRPL22, DAD1, OTUB1, UBE2G1, PLEKHB2, NF2, TES, MRM3, PPP1R7, LMAN1, AP5M1, BTN3A1, PYCR1, HSPB1, RBM7, RSBN1, NPM1, SMARCA2, LRBA, PARP6, HP1BP3, USP25, TAF11, FKBP9, FEM1B, ASRGL1, SNAP29, ZNF26, ANKLE2, SGPL1, GFER, CHD1, CUL3, CD44, ARID5B, LMAN2, INVS, PRKAB1, SEC24A, PIK3CA, BTAF1, REV3L, DOK4, STRN4, TXNRD1, DBP, VEZF1, IDE, CDK19, AUH, PIGB, EAPP, CENPC, TMEM50A, ERAL1, PPIF, GAK, SERF2, GNS, MLH3, USPL1, UBE2G2, TXN2, RNASEH1, ICE2, ATXN1, FXR1, CDC27, LGALS3BP, NSMCE4A, ELOVL5, PSPH, PANK4, MOAP1, HECTD3, GPS1, SMU1, CCNJ, PTPN3, PHGDH, ARHGAP26, USP4, GCOM1, RPL39L, RCAN3, CRK, EVPL, ZNF230, ANKRD10, HAGH, SMAP1, DONSON, PRPF4, LPXN, FANCF, WDR48, ZFAND1, NUDT2, NIPA2, FEM1C, LDB1, TPCN1, ABCC1, PABPN1, HUS1, TMBIM1, PEX7, TTLL5, BUB3, SNW1, CNOT8, CBLC, ACOT2, ITGB8, LYRM4, RPS10, RPA2, IDH2, SMC5, CELF1, NFYA, ROCK2, ZDHHC17, PSIP1, CGRRF1, NOMO2, LPCAT3, ZGPAT, AMZ2, AP4S1, BTD, PSRC1, BICRAL, UPF3A, POP4, ACSL3, RUFY3, TNFRSF25, NELFA, TXNDC15, ANKHD1, CSK, MCF2L, DR1, SWAP70, CARS2, ABHD4, PAFAH1B1, PHTF2, ORC5, RMI1, MED27, RANBP6, CCNT2, TWSG1, ZMIZ2, KLHL24, ZMIZ1, FCHSD2, RSAD1, PARP8, STOML2, FHIT, TCTA, GOLGA2, SFSWAP, EFHD2, MXD4, ARHGAP32, DVL1, EPHB2, LDHC, TRIM28, SEC23IP, INTS6, ATP6V0E1, VPS13C, ASAP3, ZDHHC3, G3BP2, TM7SF3, LARS2, HPS5, NOC3L, RACK1, RABGGTB, MAPK6, STIP1, CDC40, RAB5A, NOP16, MXI1, SP100, CABYR, PGS1, SYNGR2, MCCC1, CTDSPL, PRKCI, TARDBP, ZCCHC10, ISOC2, PIAS2, WDR7, BPNT2, FDXACB1, DNAJA3, COIL, PKP2, PTBP2, ENDOD1, PLAA, TSC1, CHST12, KDELR2, REST, CBX5, RAB40B, RPAP3, SH3GLB1, SMC6, CASP4, DIRAS2, UBE2B, KHSRP, TSPAN4, SNN, EFR3A, FBXL2, GAPVD1, WWTR1, SULT1A3, WDR45B, GPATCH2, HDDC2, MAN1B1, TCTN3, ARL6IP4, RPP30, BTC, MINPP1, IFIT5, SRPRA, RFC4, GM2A, DHX40, STN1, MAPK13, KDSR, OXA1L, FERMT2, ETFDH, CHORDC1, GGA3, IVD, SIK3, ERCC5, NCOA3, RAB14, TBC1D2B, PIP4K2C, BIRC3, ACP2, NDUFA10, ACIN1, CCDC51, CCDC92, CPTP, HCFC1R1, COX11, AKAP3, WASF2, TDRD3, TFDP1, CCNG1, NANS, LRRC8B, RCC1, PA2G4, MAEA, SPATA2, TWF1, QRSL1, SMPDL3B, SUPT3H, SIL1, GADD45A, HINT1, ADD3, SLK, TIMM10, NDC1, UBR2, RHD, WFS1, PWP2, RAD17, SMC3, ERF, MNAT1, GRPEL1, BBS4, SFXN1, MLST8, SIPA1L1, CRKL, HIPK1, DNAJA2, ABCC10, TFAM, GNB1, GTF2E2, IFI44, VPS26C, SH3BP5, RMND5B, DNAJC9, YIPF3, PPIP5K2, FN3KRP, DMAC2L, SHLD2, MRPL15, DCP2, MMRN2, MOCS1, USP14, ZNF24, SMC4, IGF1, USP3, MMADHC, RPL15, TCF7L2, RPGRIP1L, ASXL1, PTK2, PTPN18, RBM5, FES, GRHL2, NUBPL, PGAP3, USP48, AVL9, TEAD3, MTO1, KIF1B, ELP1, GNAQ, GLMN, CHEK1, SEC23B, SIRT1, HDHD3, JPT1, ME1, LPAR1, AGAP1, FTSJ3, DEAF1, NELFB, EML3, RAPGEF5, TBCC, RFC5, CCND3, SECISBP2L, BPTF, CDC16, ZNF12, HYAL2, EXT2, DAZAP2, PIGO, MAPKAPK3, CSTF2T, PCYOX1L, BRD7, TYW2, MTF2, TTC12, SDAD1, RWDD2B, SAC3D1, NRCAM, DIAPH1, ADAMTSL3, PLAU, COQ4, PPM1H, NGRN, BCCIP, LETM1, NADK, MARCHF5, KNTC1, DCAF7, RRP1B, PRMT2, RCL1, GTF2F1, PDCD4, DOCK1, TGDS, WSB2, BIN3, PSME2, PURA, G3BP1, CHST1, SEC11A, HDAC4, SIDT2, LRRC59, SIKE1, INTS1, XRCC4, AGL, AGFG1, MED13, MTMR2, NDUFS4, DSP, WRN, STX3, CYRIB, TM9SF1, ZBTB1, SH3BP2, PBLD, BCL7A, IQGAP1, TAF12, SFPQ, MED4, DLAT, METAP2, SOCS1, B3GALNT1, USP7, TMED5, NCBP1, PHB1, CELSR2, TMX1, KLHL21, AURKAIP1, GNAI3, MIEF1, DCP1A, NR1H3, DZIP1, TCTN1, GYS1, ETS2, STRN3, TEAD1, FXN, CHUK, PCGF3, NUMA1, PDCD10, CAV2, YTHDC2, SLC20A2, MFF, UBE2M, MAK16, TMEM43, COMMD4, MAGOH, RAB28, HPCAL1, EIF2AK1, EBLN2, BRD3, EP400, ZMYM6, RPA3, UBE2D4, SAV1, PSMA2, SUN1, CCNE1, PGM3, AVPI1, SCAPER, SKAP2, RNF6, OAZ2, ALDH7A1, KRT8, ANK3, GGA2, TJP2, TUBGCP3, DCAF11, DCTN6, RBM23, MRTO4, TMOD3, SH3YL1, PDGFA, SNRPD1, TRAK1, BTG3, ABHD2, GMDS, UCKL1, PNPLA6, CAPZB, RTCA, TRIOBP, SCARB1, CBFA2T2, AP3S2, YARS1, CLOCK, HIVEP1, MEX3C, TUT7, IFT74, ATXN7L3B, GPN2, NACA, FASN, TRAPPC10, PGRMC2, AK4, ARHGEF18, UBR7, ENPP4, BAG5, NFATC2IP, TNIP2, MMUT, GCNT1, PDIA6, MAPKAPK5, API5, DCLRE1A, SEL1L, FAM3C, P4HB, TACC3, DCXR, ZMAT5, ASAP2, CUL5, RAD50, PRKCA, ATP6V0A2, CNPY2, TKT, FYCO1, URB1, ORC3, CREB3, ROGDI, PPP3CB, ATG7, GLTP, KDELR1, SH2D3A, NTAN1, CCDC15, SREK1IP1, VTI1B, TPP2, AP1G2, ATF7IP2, SEPTIN8, PAM16, KDM4C, VKORC1

Column: pone.0102119.s014.txt--Gene
Caption: of the genes found and the relationship types are in the Supporting Information (Tables S1–**S4**)  Genes that have Boolean implications between methylation and gene expression in the TCGA OV data set. (TXT)  Click here for additional data file
Genes (197): ICAM4, MT1E, KCTD14, CD37, ATP5MG, EPHX3, PTPRCAP, PPT2, RARRES1, CRAT, SKI, TPD52, LDAH, RPL39L, SERPINB5, NENF, IRAK3, PITX1, NDRG2, MAP3K7, ALPK3, PLSCR4, BRD7, EFS, TRAPPC2, LGR5, DEPP1, TRIM38, LDHC, RHOD, LEFTY2, SYK, ANXA6, HMGA2, P3H2, TFCP2, PLAGL1, SELENBP1, SOX18, PI3, RAD51C, ODF2, SERPINB1, HOXA2, HLA-DMA, KLK5, ALDH3B1, MAGEC2, APH1B, SLC43A3, HOXB5, VNN2, DPEP3, CCNJ, LDLR, BLVRA, TRDMT1, GLRB, LPAR1, BRCA1, MEST, C2, PRELP, ZNF140, SNN, PRSS50, MST1R, ADCY3, PRR15L, PHOX2A, RNF43, MT1G, CCDC181, INHBE, TNF, FXYD3, ALDOC, CLDN16, PADI3, CDH16, FXYD1, TANK, TBX2, RAB25, H1-0, FKBP11, PON1, UBB, SLC29A1, FLOT2, ATP10A, TFF3, SCGB1D1, B3GNT3, CFB, SPDEF, TMEM100, INSR, ADIRF, SCARA3, SLC5A1, URI1, NEBL, PNPLA4, CACNA2D2, GIPC1, P2RY2, SNCG, ARAP3, PDLIM4, ZNF556, NUPR1, MAGEA10, DNALI1, CCNA1, CLIP3, CD40, CLEC11A, PTK6, CYP4F11, SP100, UCHL1, SFN, TMPRSS3, MMRN2, WT1, PAX8, LTC4S, LIF, CBLC, IQGAP2, SOX15, RBP1, AQP5, HOXC4, TCIRG1, SAP18, ALPG, TPM2, MTARC1, SOX11, APOL6, PXMP4, ASPHD1, PSCA, KRT15, PHLDA2, IL11RA, ZNF750, CDO1, IFT88, RWDD2B, NCF2, LHX1, PLEKHS1, C6orf15, MAGEA1, KLHL21, DDR2, LEFTY1, OAS2, PKP4, GDPD2, CA9, DUSP2, IRF7, LRP3, SMAGP, THNSL2, SPON1, DDX43, CIITA, NOX4, SLC35A3, MAGEC1, PON3, HOXA4, ANXA9, POF1B, RDH5, CAV1, TMEM140, FBXO2, HAL, HNF1B, IL32, FADS1, CYBRD1, MFAP4, CALML5, EYA4, SLC15A3, BANK1, HSPA1A, SCG5, PPP1R16B, DAPK3

Column: pone.0102119.s011.txt--Gene_Symbol
Caption: details of the genes found and the relationship types are in the Supporting Information (**Tables S1**)  Genes that have Boolean implications between copy number alterations and gene expression in the TCGA GBM data set. (TXT)  Click here for additional data file
Genes (124): CUEDC2, LANCL2, SMARCA2, PSPC1, UGGT2, OS9, PDSS1, CIB2, FOCAD, SLC25A17, IDI1, PLXNB2, PUM3, DIP2C, MTAP, COPS2, DCLRE1C, FRMD4A, MSRB2, WBP4, ZNF248, ASB13, VOPP1, DCTN2, WBP1L, POLR1E, NIPSNAP2, FAM149B1, USPL1, MYCBP2, BBS4, PDCD4, MPHOSPH8, CDC123, TFAM, SEC61A2, NDUFA6, TDRD3, SUCLA2, PCCA, AKAP7, NUFIP1, CSTF2T, TOPORS, ZNF239, PSEN1, TPST2, CDC16, SUPT20H, RCBTB1, SNAPC3, BNC2, DZIP1, DNAJC12, SIPA1L1, CDC37L1, METTL1, CCSER2, HSPH1, PI4K2A, ZMYM5, DDX24, PITRM1, VWA8, CHKB, FNDC3A, PLAA, TSPAN31, NOL9, BRD1, ENOX1, BLM, CDKN2A, NTRK3, DIS3, SIRT1, FOXO1, RAB11A, SEPHS1, DDX17, SMAD3, CXCL12, SEC61G, ABI1, CHCHD2, ANXA11, WDR37, UBE2L3, CUL4A, CDK4, RYR3, INPP5A, EIF3J, KLHL9, ARGLU1, WAC, RNF6, PPIF, RAP2A, MDM2, CLN5, SUPV3L1, CHIC2, OPTN, LARP4B, MTPAP, GTPBP4, ACO2, CUTC, BAG1, PPP3CB, DCLK1, CISD1, UTP14C, PARD3, TYRO3, ST13, CUL2, ECHDC3, JAK2, BAG5, C1orf174, NMT2, IPO5
